Paper: PMC6192675
Source: Rummagene, which extracts columns of genes from supplementary tables. Genes are given as human symbols even where the study used another organism, and not in the table's order.

Column: v1.xml-Table_2-Closest_gene_20kb
Genes (8): ADAMTS18, ADGRF1, AUTS2, DRAM1, FBN3, NEDD1, SYNDIG1, TYW1
